Paper: PMC10245467 (part 1 of 4)
Source: Rummagene, which extracts columns of genes from supplementary tables. Genes are given as human symbols even where the study used another organism, and not in the table's order.

Column: mmc8.docx-3-gene
Genes (67): ABCA5 ABI3 ARG1 ARHGAP26 ARHGAP4 ATL2 ATP5MK BTN3A3 C19orf33 CD99 CDC50A CSK DCTN6 EBPL EPHB4 FAM229B FIS1 GATAD2B GBP3 GDA H3-5 HAL HEBP2 HGD HOOK1 IFITM2 INPP4A INPP5D INSIG1 IRF1 KDM5C LCLAT1 LOC101060341 LOC102724971 MRPS22 NFIC NOSTRIN NSD3 NUCB2 ORC4 OXLD1 PARP14 PGRMC2 PIGP PLPP1 POLR2J PRF1 PSME2 RNF213 RTL8A SAA1 SCML1 SGK2 SLC43A3 STAT1 STX16 TAPBP TMBIM4 TMC8 TMEM123 TRIB3 TRIM56 TSPAN31 TSPAN8 VPS37B VRK3 YME1L1

Column: mmc3.pdf-0-RUNDC3A
Genes (48): ACACB AKR1E2 BCR BUD23 C20orf203 C5orf22 CA12 CALHM3 CARD16 CD24 CD8B CHST10 COXFA4L2 CREG2 CRELD1 CSNK2A2IP DKK4 DMAC2 ETS1 FAM47B FBXO33 FOXP3 GPHRA H2BC15 HABP2 HDGFL2 IPPK KCTD6 KLLN LOXHD1 MRTFA MSMO1 MVK NT5E OTOGL POLQ QTMAN RCHY1 RPS18 RTL8C RXFP2 SLCO2B1 SPECC1L THAP3 TMEM263 TMEM8B ZBTB1 ZNF275

Column: mmc3.pdf-1-ABCG1
Genes (51): ACSL6 ACY1 ARHGEF16 ATOH1 BCO2 CALCRL CHIT1 CHPT1 CTXN2 DPH1 ELOA EML1 ERH F11 FADS6 FRG2 G3BP1 GPT2 GULP1 H2AJ HINFP KRTAP5-5 LAYN LUC7L MARVELD2 NARS1 NBPF12 NNAT NPR2 NUP37 OR56A4 POMP PPP1R42 PPP2R3C PPP4C PSG2 RETREG2 RNASE4 RSRC2 RUFY2 SAV1 SLC11A2 STOX1 TBC1D7 TM7SF3 TMEM164 TMEM35B TSC22D4 ZFHX3 ZNF226 ZNF510

Column: mmc3.pdf-2-RAI1
Genes (51): ABCA1 ABHD6 ADRM1 AGMO AGTRAP BIRC5 C11orf65 CALHM1 CDH1 CETN3 CFHR1 CHDH COX6B1 CRYGS CXorf66 CYP3A4 DBI DPH3 EOMES EPHA4 FOXP4 LAMA3 LRRC27 LY75 MCTS1 MORN3 MTNAP1 MTTP MTX1 NCAPH NCOA3 NFE2L1 OR5M1 PLAGL2 PNPLA5 RBBP6 RHBDL1 SEC23B SEPTIN7 SLC30A1 TARS1 TMCO4 TMPO TOX4 TTLL7 TUBB3 UQCRB VIM WEE1 ZBTB49 ZNFX1

Column: mmc3.pdf-3-RCL1
Genes (51): ABCD2 ABHD17B ACAD8 ANLN APOBEC3C ATXN10 BLZF1 CA9 CARD6 CPEB1 CSHL1 CYREN DDX20 DNER EMID1 FAM169A GAB4 GCSH GLS2 GUCA2B HDAC2 HTATSF1 IL36RN IRF3 KCNK12 KCTD5 KLHL25 LIMD2 LNX2 MUCL3 NAAA NR3C1 OMP OR14J1 PARP9 PM20D2 PTPRU RND2 RPL22L1 SLC25A5 SPART TM6SF1 TNFRSF9 TRDN TRIM60 UBXN7 USP3 ZBTB5 ZFP1 ZNF395 ZNF732

Column: mmc3.pdf-4-RSL1D1
Genes (50): ACVR1C ADCK2 ADGRG1 AMY2B ARRDC5 ASPRV1 ATP8B2 BBS10 C9orf72 COX7B DPM1 EIF3D FAM53C GALNT4 GOLT1A GPR55 GREB1 H2AC14 IRF2 JAK3 KLF12 LCE3E LCLAT1 LLGL2 LMO4 LOXL4 MPDZ MRPL17 NOB1 OSBPL5 OSTC PABPC4 PEX26 PLAAT3 PLEKHH2 PRAMEF8 PRDM2 PTPRG PYDC5 R3HDM1 RAX SLC10A3 SLFN12L SPANXA1 SPDYE3 TNPO2 USP10 VMA12 ZNF341 ZNF76

Column: mmc3.pdf-5-SCNM1
Genes (51): ABL1 ARHGEF2 ATP5PO BCL6B CATIP CDYL CLEC3B COL18A1 CXCL11 DIDO1 F8A2 FAM174A GGH GPATCH4 GPN1 GPR162 GSG1L KANSL1 LDAF1 LOXL1 MDM2 MUC13 NDST3 NR2F6 NUDT22 NXF2 PDPR PGGT1B PIN4 PPP1R12C PRPF39 PSMB5 RFWD3 RHBDD3 RNF169 RPTOR S100A8 SDHC SDR16C5 SLC27A4 SLIT2 SMOX SRPK2 SS18L2 TAF10 TBL2 TP53I3 TSPOAP1 TTPAL VPS72 ZNF160

Column: mmc3.pdf-6-METRNL
Genes (51): ARFIP1 ARHGAP25 ARSK AXDND1 BAGE3 BLTP1 C1orf159 C4orf50 CARS2 CHD9 CLTB COL8A2 CPNE3 CRACD ERFL F2R FREM2 GPR156 GPRC5B HM13 IFI44 ITGA5 ITLN1 KIFAP3 LRGUK MARCHF11 MCU MRPL43 OR5K1 OR6P1 PISD PPM1J PPP1R37 RAB2B SACK1D SAMTOR SART1 SFTPA2 SLC25A47 SLCO5A1 SMIM7 SPRY1 STAT4 TAAR2 TSC2 UBE2L3 UBL3 VN1R2 VPS37D VSIR ZNF445

Column: mmc3.pdf-7-PHTF2
Genes (50): AIFM1 ARHGEF5 B3GLCT CCM2L CKB CRMP1 CRYZ FGFBP1 FKBP10 GTF2I HGF HNMT HSPG2 IFNGR2 IL26 KRI1 KRTAP3-3 LCN2 LHFPL6 LTBP2 MAGI3 MED30 MREG MRPS25 NAGS NCDN NRP2 NUP98 PHYHD1 PLEK2 PPP4R3B PRKCSH PRLH PRSS56 SACM1L SAXO6 SCAPER SCFD2 SETMAR SFMBT1 SHPRH SMAP1 SPARCL1 SPTBN5 SYPL2 TENT4B TMEM102 TRIM49 UBE2E1 XTBD1

Column: mmc3.pdf-8-NCKAP5
Genes (50): AK9 ANP32E BTN2A1 CCDC134 CLPTM1L CRLF2 DMD ERICH5 ERP29 FBXL17 FKBP4 GAR1 GARNL3 GCH1 GFI1B GLUD2 GPER1 GRK3 IL3 ISCU ITM2B JMJD6 KIR2DS2 KLHL22 LAMC1 MSI2 MTFR1L NAGK NDUFAF8 OR2T10 OR8D2 PAM16 PLSCR3 POLR2F POLR2I PRELID1 PRELID3B RABGAP1 RCE1 SLC2A11 SRA1 STOML2 SYT4 TAGLN TAS2R8 TIMM23 TMPRSS11D VMAC ZMYND11 ZNF576

Column: mmc3.pdf-9-BPNT1
Genes (51): ABCB1 AGO1 ANO2 APOBEC3F ATP11C B4GALT7 CDK12 CDK5RAP1 CER1 CHD1 DOCK8 ENDOG FBRS FGF18 FTH1 HCRTR1 IFI16 IKZF1 IL9R KLHL38 MAP3K12 MLF2 MMAB MRPL22 NOL12 NPIPB6 OR1D5 PAQR3 PARVB PCCB PHAX PIK3IP1 POLE PON3 PRC1 RAC3 RNF141 SAPCD2 SIVA1 SMARCAD1 TIMP1 TKFC TMEM132A TMEM31 TRIM14 TRPT1 TRUB2 TUBGCP6 USP17L7 VPS54 WDR31

Column: mmc3.pdf-10-RTN4R
Genes (51): ACAP3 ANAPC10 ANGPTL1 ATG12 CCDC87 CLRN1 CPT1C EEPD1 EIF4B EXPH5 FAM50A FLNB FYTTD1 IFNA4 IL17RD ISYNA1 KHDC4 KIF5C KRCC1 LRRC38 LRRN4 MRPS12 MSANTD2 NAA15 NBEA NDRG3 NEUROD6 NPNT OR1L4 OSBP PEF1 PIP5KL1 PIWIL3 POLDIP3 PRKN PYDC1 RNF19B SCAMP4 SLC47A1 SMAD7 SPTB SRSF10 SYMPK SYNE2 TARS2 TMX1 TRIB3 TXNIP USB1 ZNF697 ZNF786

Column: mmc3.pdf-11-RHOA
Genes (51): ACO2 ARL1 ATP5PB BCL11B BRAP CDK7 CLSTN3 CMBL CRISPLD2 DIABLO FIGN FOXL3 FUCA1 FUS GH2 GINS1 GLIPR2 GNG14 GSTM1 IFIT3 LRRFIP1 MAPK9 MKRN1 MYBPH MYOZ1 NAT14 NCOA5 NFATC1 NRF1 OTOR PIDD1 PPP6R2 RPS6KA2 SBF1 SEC22A SENP6 SHC1 SLC2A3 SMS SNAPC3 SPIN2B STEAP4 STRADA STRAP TCF3 TMEM171 TTC1 UBA2 WRNIP1 YWHAQ ZBTB37

Column: mmc3.pdf-12-NPRL2
Genes (51): ALPG ARID3C ATG2A ATG2B BCL2L1 C12orf76 C6orf163 CBFA2T2 CELSR2 CTSS CUX1 FOXA3 GALR2 HEG1 HGS HOXB5 HYI IFT22 IGFBP7 IGFL4 IL12A IMMP2L KLF3 LEMD3 LHX9 LIMS2 MACO1 MED14 MED15 MFGE8 MT1E MYCBP2 ODF2L OR10A6 OSBPL6 PROKR1 RDX REXO4 S1PR3 SAXO4 SLC12A3 SLC25A22 SLC71A2 SMG5 SSPN TBXAS1 TG THEM4 UBA3 ZFP62 ZNF844

Column: mmc3.pdf-13-FER1L5
Genes (51): ACKR5 ALDOA ATXN7L2 BRCA1 BRME1 CCDC80 CCSAP CD2BP2 CNTN3 COPZ1 CP DDR1 DHX34 DIS3L2 DMRT2 DNAJB1 DSC3 EEF1B2 EN1 FAM89B FBXO17 FUT5 GLUD1 GNG7 GPR171 KALRN KCTD17 MFAP5 MLH1 MSL2 NANOS3 PFKFB3 PRXL2A RANBP3 RINL RPL7L1 RPS4X RPS6KA5 S100A4 SERBP1 SLURP2 SRPX2 SUGP2 TMEM191B TRIM31 TWIST2 USP25 ZFYVE26 ZKSCAN7 ZNF99 ZSWIM9

Column: mmc3.pdf-14-PLAU
Genes (51): ACY3 AFAP1L2 APAF1 APCDD1 ATRAID BRD9 C3orf38 CAPZA1 CD34 CD81 CPLX2 DMGDH DRAP1 EVI2A FCHO1 FCRL4 FLG FLI1 GSPT1 HOXB7 HS6ST3 IL33R LACTB2 LZIC MAFB MANBAL MAPKAPK3 MED27 N4BP2L1 NFYC OR10G8 OR8H3 P3H1 PAAF1 PDSS1 PEX10 PGBD4 PPFIA1 PPIP5K2 PRP4K RTF1 SESN2 SMG7 SOX11 SPRTN SUB1 TMEM179 TMEM60 TTC27 TTC9C YARS2

Column: mmc3.pdf-15-DGKZ
Genes (50): ACVR1B AIF1 APOM ARFIP2 BARHL2 BICDL2 BOLA3 C16orf78 C3 CALHM5 CCDC14 CDH24 CELF3 CMKLR1 CTBS DNAJB8 DNMT3L ENTPD8 ETV7 FABP7 FCGR2C FIG4 HMGA2 HSPA4 IKBKB LHFPL1 MCM7 NCOA4 NHP2 NLRP6 NUP62 NUTM1 PICALM PRAC2 PRODH2 PRPF3 PXK PYGL QPRT RBM28 SEL1L SMCO3 SORT1 TAF1 TAFA2 TAS2R38 TAT WBP4 ZC3H14 ZNF281

Column: mmc3.pdf-16-CD53
Genes (51): ADGRG5 ASB8 ASPN CCDC194 CD19 CEBPZOS CHN2 CIBAR2 CLDN14 CNOT4 DAZAP2 EML2 F2RL2 FBXO9 GABARAPL2 GABRA1 GAPDHS GGCT GJA9 GLB1L GPR137B HSPA12A IFNA6 IGLL5 ISOC1 LRRC4 MCM5 MIEF1 MRPL14 NFYB PDYN PLAAT5 PRKAR2A PTGES RAB4B RAE1 RASA1 RING1 RPL9 SCML1 SLC25A42 SLC35F3 SLC7A7 SMPX SRRM2 TAPBP TCEA2 THYN1 TTI2 TUBGCP4 UQCC4

Column: mmc3.pdf-17-SERPINA9
Genes (49): ACP1 ADGRG6 ANO10 BARX2 C5orf63 CD55 CDV3 CLDN2 CNNM4 CYP4F3 DERA FAM32A FECH FN3KRP GAREM2 GRAMD2B IRX3 JPT2 METTL14 MMD MRPL9 NHLRC1 OR2AJ1 OR2T29 PATE2 PFKFB4 PKN3 POLR2G PQBP1 PRPF38B RAB12 RAD51D RORC SELENOF SIRT7 SLC25A26 SLC5A10 SMARCAL1 SPMAP2L SPPL2A SREBF1 SRP9 TIMP3 TRMT11 UBE2N VAT1 WASHC5 ZBTB2 ZNF217

Column: mmc3.pdf-18-GRAMD1B
Genes (51): AJM1 ATP13A3 CAND1 CBR3 CNKSR3 CNOT9 COL6A2 CPM DCUN1D5 ERN1 FA2H FGFR1OP2 GMDS GOPC GRIK4 H1-8 ICA1L INSIG1 LAD1 LIN54 LINGO4 LMAN1 MMP15 MTG2 MYLIP N4BP2 NDUFA6 NRSN2 NUDT15 NXPE2 OR4C16 PIP4P1 RRAS2 SLC71A1 SNTB1 ST6GALNAC6 STARD3NL THUMPD3 TIMM8B TMEM192 TMEM255B TNKS TNNC1 UBP1 UEVLD ZBTB11 ZFYVE19 ZMYM2 ZNF408 ZNF45 ZNF625

Column: mmc3.pdf-19-PPP1R2B
Genes (51): ABTB1 AHCTF1 BCOR BLOC1S1 BNIP1 CCL25 CEMIP2 CGNL1 CYP19A1 DCXR DYNC1H1 GLRX3 GOSR2 GPR108 GUCY1A2 HACD1 ITPKB KIAA1614 MAIP1 MRGPRE MRPL28 MSH5 NFXL1 NHLRC2 NUDT6 OR7G2 PAQR6 PDCL3 PGCKA1 PHF8 PLA2G12B PRDM4 PRDX1 PTMA PTPRO RASSF9 REG1B RPL13 RPUSD1 SACK1H SEMA3D TAGLN2 TMEM269 TNFRSF10C U2SURP UBE4B USP17L17 XIRP2 ZCWPW1 ZNF19 ZSCAN5B

Column: mmc3.pdf-20-RNF145
Genes (51): ACAT2 ATP1A4 CAAP1 CDC42BPA CENPV CEP120 CFL1 CHRM2 CRACR2B CRY1 DHPS EI24 FAM199X FRYL GBA1 GLCCI1 HAMP HK1 IRF6 KLRC4 KRTAP7-1 LPAR1 LRFN5 LRRC8B LY6G5B MAST1 MS4A2 MX1 NDUFB3 NEURL4 NEUROG2 NUP58 NXPE1 OR1N2 OR4S1 PCCA PER3 PRR11 RAPH1 REC8 RNF38 SERPIND1 SLC35B3 SLC7A13 SLFN11 SPINK7 SYNM TMBIM4 TRIM42 WASF3 WWOX

Column: mmc3.pdf-21-MRPS27
Genes (51): ADAM28 ADAM7 C1orf56 CD99 CDK2 CEP43 CRNN CTXND1 FBXO25 FOXD2 H2BC12L HINT2 HMX2 HPS5 IDH2 INSM1 INTS5 ISCA1 KLHL31 LMO7 MANSC1 MAP1LC3A MGA MTRR MZT2A NEK4 OR10A2 OR6F1 PAK5 PCDH1 PHACTR2 PJA2 PLPP7 PUS10 RAB6B RPL38 SLC14A2 SLC17A1 SNRNP40 SNX9 SPRR2B ST6GALNAC5 STPG1 STUM TCEAL3 THEM6 TRAF6 TTC13 TTC31 USP24 ZNG1B

Column: mmc3.pdf-22-DLG4
Genes (51): ABRAXAS1 AGAP9 APOBEC4 ATP2A3 BANK1 BDH1 C11orf68 CACFD1 CENPX CFTR CHMP6 COL4A1 DPM3 ELOF1 FNDC3B FRG1 GNA15 GORAB KCNMB1 KDELR1 LCN8 LSM14A MED22 METTL24 MINAR1 MMP13 OR5K4 PADI6 PEMT PGLYRP2 PLPPR2 PMPCA QPCTL RAB44 RNF144A RUBCN SLC5A2 SUPT7L SYT6 TBL1X TBPL1 TH TMEM203 TMEM89 TTC6 VAMP4 VNN1 VPS8 YME1L1 ZNF680 ZNF84

Column: mmc3.pdf-23-TNS2
Genes (51): ACP5 AKAP12 AKT1S1 ALG3 APOC4 APRT ARHGEF12 BRPF1 C10orf67 C11orf96 C12orf43 C1orf174 CELSR3 CFAP20DC CLINT1 CNR1 DDIT3 FCAR FLOT1 GRAP HDGFL3 HOOK3 JOSD2 KLK7 KY MGST3 MIEN1 MTMR4 MUC20 N4BP1 NID1 OSTF1 PAK4 PIGO PUM2 RASGRP3 RINT1 RNF166 RNF43 SGSM3 SLC5A1 SPSB2 STAG2 TCN2 THAP6 TMEM115 TNNI1 UBA5 UBFD1 XYLT1 ZNF789

Column: mmc3.pdf-24-DSG3
Genes (50): ADAM9 ADSS2 AGO4 AQR ATAD2 ATP6V0D1 BEX4 BRICD5 DDX60L DLL1 DNAI1 EEF1AKMT3 ESAM EXOSC5 F8 FAM43A FKBP11 GEMIN4 GJA5 GPR174 HLA-DRB1 HNRNPUL1 HPRT1 HSD17B6 IL17REL LARS1 LDLRAD3 LRRC8C MAVS MRPS15 MVP OR5M3 OTOP1 OTUD7A PDCD11 PNPLA3 PODN PSME1 RAB26 RNF114 RPL31 SLC9B2 SNX14 SPC25 TAS2R4 TLCD2 TRIM59 TUBB6 UROD WDR38

Column: mmc3.pdf-25-NDUFAB1
Genes (51): ADISSP ADRB2 AIMP2 AMOTL2 ANAPC2 ARHGAP42 ATF6B BRD2 C2orf68 CABLES1 CBFA2T3 CBX5 CFAP184 CPEB2 CXCR2 CYP1A2 FCGR3A FRY GALNT2 GSTZ1 H2BC11 H4C8 HMGCS1 HMX1 IMPDH1 LCN15 LIM2 MARCHF5 MT1X NBPF15 OR4K17 OR51E1 PLAA PMAIP1 POLG2 PRSS2 PSMA6 RHOXF2 SERPINA11 SMARCC2 SNX7 SURF1 TBC1D20 TMEM63A TRIM45 USP17L11 USP27X ZFP64 ZNF248 ZNF318 ZNF322

Column: mmc3.pdf-26-OR2B6
Genes (51): ALAS2 APOC3 ARHGAP26 ARHGAP45 ASTN1 C12orf75 C1QTNF5 C2orf72 C4orf51 CAV3 CCDC138 CCDC32 CLEC1B CLGN CLK3 CMTM4 CPED1 CRISP2 CUL4A DHRS7B DUSP22 FAABTP FAM149A FAM216A FAM8A1 FMO4 GAB3 GARIN1A GATA4 GUCY2C KIF1B KRT84 MAPDA MTERF4 MYO9B NKX2-4 NUP93 OR2L8 PHYHIPL POLR1B PPY RDH11 RNF135 SEC16B SPATA6L TCF24 TMEM229B TSEN54 XRCC5 YEATS2 ZNF615

Column: mmc3.pdf-27-TAB3
Genes (50): AMH ANAPC5 ARF3 BCL6 BOD1 C1orf52 CAVIN1 CD63 CGGBP1 CHPF2 CHRNA9 CR1L EED FNIP2 GADD45A GPAT2 H2AC7 HIKESHI HLA-DQB1 IL11 KLK12 KLK4 LAMTOR1 LARP4B LIPJ LUC7L2 MBD3 MTMR8 NICOL1 NLRP1 NOS1 NPB OAZ1 OLFML2B PALB2 PARVA PITPNB PLGLB2 PPOX PRELP RAB8B SH3BP4 SSX3 STXBP2 TEX9 TNNC2 TRAF3IP3 VAC14 WNK2 ZNF324

Column: mmc3.pdf-28-CARS1
Genes (51): AKR7L ALDH2 ANGPTL4 APOL1 ARHGAP30 ARHGAP6 ARMC5 CAD CDC50A CHI3L1 COMMD4 FAM180A GET1 GNG11 H3Y2 HIPK2 HSP90B1 IPO8 KRTAP4-7 LEF1 LRRC4B LTN1 MAGEF1 MFN1 MSN MTFP1 NAP1L2 NOTCH1 NPAT NSMCE1 PARP12 PLEKHA3 RAF1 RPS5 SGTA SLC4A3 SLN SMPD4 SMURF2 SNX5 TBC1D5 TCP11L1 TFF2 TMBIM6 TPST2 TSEN15 UPK3BL1 URGCP VPS16 ZNF592 ZNF837

Column: mmc3.pdf-29-DST
Genes (50): B3GNT9 BACH1 BTK CECR2 CLEC6A CRK CYP7B1 D2HGDH DDX55 DHCR24 EEFSEC ELP3 FGA FGF2 GCA GPC1 GPX8 GSTM5 HOXD11 HPGD IFIH1 LCE1D LDHA LEMD2 MAFK MAGED1 MNMIP1 NAA40 NKG7 NOD2 OR1L1 OTULIN PARL PIAS4 PIGC POC1B PPP6R3 PRELID2 PRMT6 RAB14 RLBP1 SDHAF1 SLPI SNX13 SYNGR2 TMEM123 TOM1L1 TTL USP37 ZNF260

Column: mmc3.pdf-30-NSUN2
Genes (51): ADH7 AFAP1L1 ANKIB1 ASH2L BHLHE40 CATSPERT CCDC120 COX10 CXorf51B DENND2D DRC11 EGFL8 FAM171A2 H2BC4 HEATR5B HJURP HROB IPO4 LRCH2 LRRC30 LRRC74B MAN2C1 MIPOL1 OGFOD2 OR4C12 ORC6 PAQR8 PCYT1B PLAUR PPM1K PUS3 RELA RPS17 SLC26A4 SLC30A6 SMIM11 SOCS5 SP140L SVIP TCTA TP53RK TRIM62 TRIOBP TSLIG3B UFL1 VGLL1 VPS13D WHR1 ZBTB32 ZNF28 ZNF75A

Column: mmc3.pdf-31-VAMP5
Genes (50): AKAP8L AMDHD1 ANKRD37 ARL5B ASMTL C1orf105 CCDC74A CERT1 CHKB CLEC2B CSNK1D CUL9 DACH1 DLAT FOXJ3 FZD10 GOLGB1 GPALPP1 GRIN3B HLA-DMB KRABD4 LAIR1 LDLRAP1 MAN1B1 MFSD6L MGAT2 NR4A1 OCLN OR10AD1 P3H2 PGM1 PIBF1 POP7 PPARGC1B PSMC6 R3HCC1 RARRES1 RNF113A RTL6 SEC14L4 SERPINE2 SGK1 TSLIG1 TWSG1 UNC45B WASHC3 ZBTB18 ZDHHC11 ZNF223 ZNF493

Column: mmc3.pdf-32-SHARPIN
Genes (51): ACLY APOL6 ARSB ASPDH ATP2B1 BACE2 CLCNKA CMPK1 COA4 COL11A1 CXCL10 FAM174B FXYD5 GDF6 GEMIN5 GTF3C4 H2BW1 H3C10 HSD17B12 KLKB1 LRRK2 MBD6 MECR NFIB NME6 NT5C NUP42 OR2AG2 OR6C74 P2RY14 PIKFYVE PILRA PKD1L2 PPP2CA PTRH2 RNF215 RNF41 RPS26 SDHB SF3B5 SMURF1 STAP2 STK26 TBCE THBS2 TNK2 TOMM40L WNT9A XRN1 ZNF584 ZNF711

Column: mmc3.pdf-33-AZI2
Genes (51): ADCY4 AP3S2 APEH ARMCX1 ATP6V1E2 CCL11 CFAP97 CLEC18B CLNK CNOT12 CRIP2 CYP2C9 DAG1 DMRTA2 ECHS1 EHHADH ELF3 FAM181B FRRS1 FXN GBP1 GSKIP GTPBP1 KRT35 MRGPRX2 OAS1 OCRL PARD6B PHF21B PRKACB REST RGL2 ROPN1B RPE RSRP1 SAAL1 SARS1 SERINC1 SEZ6 SLAMF6 SLC34A2 SVEP1 TBC1D9 TP53I13 TRAF4 TTF2 TZMP1 UBE2H ZIC3 ZNF14 ZNF611

Column: mmc3.pdf-34-CLSTN1
Genes (51): ALOX5 BAIAP2L1 BSN CCL16 CD72 CEP170 CLCN6 CMTM2 CUL3 CYP2R1 DCAF12 DNTTIP1 EPO FITM2 FOXJ1 FTSJ3 HERC2 HTR3E KLRC2 LCP1 LMF2 MMADHC NARF NEURL3 OR4K5 OR5K3 OR7E24 PLD1 PODXL POTEA RAB5IF RNASE1 SERP2 SLU7 SNURF SPAST SPNS1 SWSAP1 SYTL3 TGM4 TMEM126A TNFRSF1A TNFSF11 TRMT1 TRPV6 TSPAN9 UBE2L5 UBN2 VIPR1 WEE2 ZFAT

Column: mmc3.pdf-35-ELK1
Genes (51): ACOT2 ARHGAP15 B4GALT1 BMP5 BTG2 CCDC154 CCDC69 CCDC93 CHIA COQ4 COX15 DCDC2 DCTD ECI2 EXD3 FADS1 FGR FXYD1 GAS1 GDF2 GPATCH2L HMBOX1 INAFM1 ITM2A JRK KLHDC3 LRRC36 MAL MALSU1 MAMSTR MRPL33 NECAP2 NPTXR PLEKHA8 PPT2 PRR15L PTGER4 QNG1 RAB11B RBP2 SCRN2 SKIL SNRNP35 SPATA31G1 STAU1 TBC1D13 TMPRSS6 VPS13A WRAP53 ZNF569 ZNF662

Column: mmc3.pdf-36-SIGLEC16
Genes (51): AKT3 ALKBH4 ASCL3 BAZ2A BIN2 BMP15 C8orf33 CBR1 CLK2 CTU2 CYB561D2 DCTN6 DDRGK1 DHX15 DPY19L3 ERCC5 ERCC6L2 EWSR1 H2AC20 IFT20 INTS14 KRTAP4-2 KRTCAP3 LETMD1 MTUS2 MYOM2 NIFK NKIRAS1 NOTCH2 NTM NUGGC PLLP PPIL3 PRKACA PROM1 PYHIN1 PZP RAX2 RNASE13 RNF4 RSRC1 SCAMP3 SCN4A SFXN1 SHFL STEAP2 TCEAL2 TDRD7 UBASH3B VASN ZNF106

Column: mmc3.pdf-37-KCTD9
Genes (51): ACAA2 ADAMTS13 AFF1 ATP9B BET1L C2 CCDC159 CDAN1 CDK4 CFAP298 CLEC19A CS EBPL ELOVL6 FCSK FRS2 FZD1 GNG2 HDHD3 HIVEP1 HLA-DOB HOOK1 IFI27L2 INSL3 INTS2 MAPK8IP1 MED7 NAIP NDUFA3 OGFOD1 OR4D2 ORM1 PIK3R6 PLA2G4D PLXNC1 RAB35 RCCD1 RNMT SAA4 SAP30 SLC4A5 STH SYTL5 TBC1D21 TMEM223 TRIML1 TWF1 WNT5B YTHDC1 ZFP36L1 ZNF513

Column: mmc3.pdf-38-SDHA
Genes (51): ABCF3 ABI2 ATG5 CASD1 CBL CHMP4B CIDEB CRABP2 DENND4A DEPTOR DUSP5 DYNLT3 EVX1 FAM78A FGFBP3 GPC5 IDNK INO80B IQCJ LCAT LMBR1 LRP2 MACROD1 MAP2K3 MORF4L2 MS4A6A NLRP14 NODAL OR10C1 OSGIN2 PAWR PITPNM3 PPP1R11 PRR23B REEP4 RIOK1 SLC22A8 SLC2A1 SMARCA1 THAP8 THG1L TMEM47 TSHB TSPAN1 UBE2J2 UBIAD1 UQCRC2 WDR48 YIPF2 ZNF250 ZNF485

Column: mmc3.pdf-39-WHRN
Genes (51): ACTMAP ADAMDEC1 AKAP7 ARFGAP2 BPIFA3 CCND2 CEP170B CIITA CLEC4A CMYA5 CPTP CRYAB CYBB DCN E2F6 ENY2 EXOC4 FAM89A FRA10AC1 FRAT2 FRMD8 GNAO1 HEXB HNRNPM IFNL4 IL17B IL27 ING4 KIFC1 LGALS1 LMF1 MCOLN1 MEPCE MMGT1 MPV17L2 MRPL48 NEURL1 OVOL2 PHF20 PKDCC RBL2 RCBTB2 SACK1E SH3BP5L SLC68A1 SNX21 THOC1 UFSP2 UGT3A1 USP6NL ZNF286A

Column: mmc3.pdf-40-IQCM
Genes (51): ABI1 AGPAT2 ARID3B B3GALNT2 BAX BUB1B CCDC70 CCND3 CDCA7 CHMP5 CSNK1E DIP2A DLX6 DNASE2 DRD4 EXOSC8 FBL FOXC2 FSTL3 GJB7 GLIS2 HNF1B HSDL2 KLRK1 MYL12B NUDT16 OGDHL OR52I2 P4HTM PCYT1A PRKD2 PRRT1B PXMP4 RABL3 RABL6 ROBO4 SESN1 SLC35E3 SMARCA4 SRSF3 TCERG1 TCF20 TEX264 TNFRSF17 TPP1 UGT2B15 UTRN ZFAND1 ZNF2 ZNF618 ZNF846

Column: mmc3.pdf-41-TMEM117
Genes (51): ACTR10 AGFG1 ARL13B BRD10 CAT CDC42EP3 CDC42EP4 CSGALNACT1 DNHD1 ELK4 FARS2 FSCN2 GGACT HTRA3 IP6K2 KIAA0586 KRT79 LAX1 MAGEC3 MAML3 MAP2K7 MAPKAPK5 MAT1A MCTP1 NPHP4 NR1I3 OPA1 ORC5 OVOL1 PLK2 PLS1 PRM2 PSMD13 RMC1 RNF112 RPL10A RSBN1L S100A7 SLC2A6 SLC35A5 SLC4A4 TENM1 THOC3 TIPRL TLE4 TLR3 TMPRSS11B TNFRSF25 TRIM15 TSPAN18 ZBTB34

Column: mmc3.pdf-42-UHRF1BP1L
Genes (51): ACSL4 ADAT3 AKAP1 CCNT1 CD300LD CD3E CEP104 COBL CPEB3 CSNK1G3 DDX21 DEGS1 EIF4A1 ENC1 KDM3B KDM5D KLHL11 KRTAP10-3 LRIT1 MLEC MORC1 MYL7 MYO10 MYO1H MZF1 NCBP1 NEK9 NIPAL2 NR2E1 ODC1 OMG PF4 PRSS3 RBM39 RNF144B RSAD2 RYR2 SHQ1 SKOR2 SLC38A9 SLC61A1 SMDT1 SNRPD1 SPATA33 TSBP1 UNC5CL UNC80 VPS36 ZNF101 ZNF350 ZNF414

Column: mmc3.pdf-43-KRTAP13-2
Genes (51): APOC2 ARMC8 C21orf91 C6orf58 CD82 CTTN DAP3 DDX4 DEUP1 DNAJC27 EXTL1 GOLGA2 GPHN GTF2A1 HSPBAP1 IGFBP3 IL32 LSM2 MAFG MEI4 MFHAS1 MX2 NDUFAF4 NOTCH3 NRG3 NUCB2 NUMB OGFRL1 PACS1 POLR1G POLR2J POP1 RAB40AL RANBP17 RHOBTB1 RNPS1 ROR2 RPSA SERPINA4 SH2D6 SLC10A1 SLC7A6OS SMIM2 SRCAP STX4 SUFU TFAP2C TMPRSS15 TTYH3 UNC93B1 USP9X

Column: mmc3.pdf-44-RPP25L
Genes (50): ARFGEF2 ASIP BEND4 BROX CALML6 CCL20 CGREF1 COG6 EDRF1 FAM124A FCGRT FTSJ1 GAMT GJC3 GPR101 HELQ IKZF4 ITGB2 KCNG4 KDM3A KIAA1210 KLHDC2 LIPC LPP LYPLA2 MTOR NEK3 PAX5 PIEZO2 PRDM9 PRMT8 PTPMT1 PTPRN2 RBMXL1 RIMOC1 RIPK1 S1PR4 SALL1 SALL3 SMC6 SORD SSBP1 SUGT1 TMEM258 TMEM42 TPH1 TRABD TRIM4 UVRAG VDAC3

Column: mmc3.pdf-45-LRRTM1
Genes (51): ADA ADAT1 ALG5 ASIC3 BCL2L13 CCDC68 CDK11A COPA DCLRE1A DGAT2L6 FAM193B FBXO44 FREM1 GAS2 GLCE GOLGA5 GUCA2A HBEGF ID2 KCNK4 LTF LTV1 MAP2K1 MEIOB MTRFR MYH8 NDUFC2 NT5C3B NUP35 P4HA2 PI16 PINX1 PLXNB1 PRR29 PRRG4 RHOBTB3 RMND1 SLC38A7 SLTM SMC2 SNAP29 SNX31 SYDE2 TAPBPL TMEM91 TOR3A TRPM8 TTR WNT3A ZFP90 ZNF784

Column: mmc3.pdf-46-ZNF487
Genes (51): ADAMTSL5 AIRE ANKS4B ARFGEF1 ARHGDIA BDH2 CD209 COL23A1 COX8C CPB2 ELAC1 EVI5L FAM161B FNDC3A GRID1 IL17RA KDM6B KLHL28 KRTAP16-1 KRTAP9-2 LARP1 LGALS8 LGI2 LRTM2 MAPK15 MRPS2 MUC21 MUC4 NGLY1 NUDT7 OS9 PCNX2 PLCG1 PRKD3 RBMY1J RIOX1 RPE65 RRP12 SAXO1 SCP2D1 SNAP25 SNX24 ST8SIA3 SULT1A2 TFF3 TTC23 XAGE1A ZBTB12 ZNF251 ZNF32 ZNF547

Column: mmc3.pdf-47-B4GALT5
Genes (51): ARFGEF3 C1orf162 C2orf42 CAMK1D CCDC73 CHEK1 CLASRP CLDN1 CPZ CSF1 CSRNP3 CWF19L2 CYP26C1 DDX18 DIMT1 ELOVL7 EPHX4 FBXL3 FHOD3 FLT1 GTF2A2 HECW2 ITCH LRRC17 MID1 MYH15 NEU4 NVL OR13C2 PAG1 PHF5A POPDC1 POU3F4 RAB43 RASGRP2 RECQL4 RGS22 RNF40 RPH3AL RPL24 S100A16 SCAMP5 SHKBP1 TEDDM1 TNS3 TNXB TRAPPC14 UACA VWA7 ZC4H2 ZNF396

Column: mmc3.pdf-48-PTGER3
Genes (51): ALKBH8 AR CD151 CD69 CHRNA3 CLTC CNPPD1 CORO7 CSPP1 DEFB103A EPHA6 FAM110C FARSA FUCA2 GDI2 GIN1 GNRH2 GPR39 HENMT1 KANK4 LIPA LMBRD2 LRRC32 OR1I1 OSGIN1 OTC P2RX7 PLG PPM1M PPP6R1 PRPS1 PSMC4 RAB39B RB1CC1 RNFT1 SIGLEC6 SLC17A5 SLC25A12 SLC30A9 SNCA SOX4 SPMIP4 TAGAP TBC1D2 TNFRSF18 TPM2 WDR97 ZNF514 ZNF528 ZNF808 ZSCAN22

Column: mmc3.pdf-49-CEP55
Genes (50): ABCF1 C1QTNF9B CAMTA1 CCDC85C CGAS CNTNAP2 CYP11B1 DENND5B DGKE EDEM2 EMX2 ERMP1 FAP GCDH HTT ID3 IKBKE JAKMIP2 KHK MATK MRPL46 MRPS18A NSUN6 OR2J3 OR52N2 PARP2 PDE4B PLCD3 PRAP1 PSD4 QSER1 RBM10 RHNO1 RPL7 SCNN1G SLC1A6 SLC22A23 SLC27A5 SLC6A11 SLIRP SOX18 SP5 SPI1 SYT12 TAC4 TLE6 TMUB1 TRAF3IP2 UBE2Z ZNF696

Column: mmc3.pdf-50-SFT2D1
Genes (50): AGTR1 AKAP3 ALDH8A1 ARIH1 ARL2 ARL4C AUNIP BEAN1 C9orf153 DND1 DTL DUX4 EIF4EBP1 FAM43B FBLN5 GLTPD2 GPRC5A GPRC5C INTS15 KRTAP19-1 LEP MRPL44 MSH2 MTCL3 NBPF26 NMRK2 NOD1 NPR3 NSG2 OTOP3 PACSIN3 PDCL PPIAL4A PSMB7 PTGER2 RAVER2 RHOG RPAP1 RPL19 RPRD1A SMPD2 ST6GALNAC3 TMEM80 TUBA3D UGT3A2 USP1 WDFY4 XPR1 XRCC2 ZNF134

Column: mmc3.pdf-51-AK4
Genes (51): ABCC2 AGO3 ANKRD36 AP2M1 AQP7 ARG1 C4orf17 CES2 CIMIP3 CKS2 COX16 CYP3A43 DCAF4L2 DKK3 DPEP1 DSCAML1 DTNBP1 EID1 FBXO22 GATD1 GMFB GPAA1 GSC GZF1 HIC2 IGHMBP2 MAP3K4 MKLN1 NHSL2 OR1L8 OR4K15 PDE1A PJVK PLAGL1 PLXNA4 PRAM1 PRUNE1 PTPN13 RPL14 RPL7A SPP1 SQOR SUMO4 SVOPL TBX20 TMEM51 TOP1MT TRIM11 TUBB8 UGT8 URB2

Column: mmc3.pdf-52-PABPC1
Genes (50): ANK1 APH1B ARRDC4 AVP BTD CH25H CHFR CLK1 DDX39A DEGS2 DESI2 DLG3 DOCK2 DPH7 DSCAM FCHSD1 FOXM1 FSD1L FZR1 GMPR2 GOLGA6A GPR155 GRIN3A HCST HSD3B7 HUNK ITGA1 KCNA4 LAMB1 LECT2 LMAN2L LYPLAL1 MAPK14 MRPL38 MRPL58 OSER1 PAX2 PPP6C PRRC1 PSMC1 RASGRP4 RNF130 RPL36A SLC25A33 THBS3 TMT1A TNRC6A UBR1 USP28 ZCCHC8

Column: mmc3.pdf-53-MRPL3
Genes (51): ABCC10 AGR2 AIRIM ANKRD11 BHLHE41 BRCA2 BTC CCNO CEL COX8A DHRS9 DNAAF9 EIF4EBP3 ENOPH1 GCGR GEMIN6 GNAI3 GPR158 GSX2 KCTD13 LAT LRSAM1 LTK MAP2 MAPT MLXIP NAA16 NID2 NTPCR OR4D1 OR5D18 OTUD7B PAFAH1B2 PITX3 PLCD1 RBM12B RFXANK RIC8B RTEL1 SMYD5 SOS1 SPANXN3 TAAR9 TENT5C THOC5 TMEM128 TMEM177 U2AF2 UROC1 ZDHHC13 ZNF880

Column: mmc3.pdf-54-BRD1
Genes (50): ATP6V0E2 BTBD1 CASP5 CCDC43 CCL8 CD177 CEP131 CERCAM CFAP53 CMSS1 CPSF2 ETV3 FAM81A GBP4 GCNA GNA11 GTF2H1 H2BC6 HSPBP1 IL5RA MAN2B2 MAPK10 MAS1L MECP2 MICAL2 MIGA2 MTMR6 MYL12A NDUFB10 PASD1 PDGFRA PDK4 PLA2G2A PMM2 POFUT4 RACGAP1 RHBDF1 RPL18 SEL1L3 SENP7 SFXN3 SIRT6 SMAGP SMIM22 SSR4 WDR4 ZBTB47 ZNF511 ZNF585A ZNF658

Column: mmc3.pdf-55-ZCCHC9
Genes (51): A2M ALX1 BMP3 CASP8AP2 CCDC124 CCDC88B CCNA2 CD1B CHST4 CLDN23 CXCL6 DEF8 DENND4B DUSP7 EGFLAM EIF2B3 EXOC7 FAAP20 GOLGA1 GPX2 GPX3 GRB14 H2BC7 HARS1 HSD17B4 IRAK4 KDM4B KRT20 MAG NME3 NSUN7 OR10G3 OR6B1 OVCH2 PPP1R9B PRICKLE3 PYGM RLF RNASE7 SERP1 SLC2A13 SLFN5 SNX2 SUPT16H TCF4 TCOF1 TGFB3 TMEM179B ZBED4 ZNF549 ZNF75D

Column: mmc3.pdf-56-CYP4F8
Genes (51): ASCL1 BAK1 BAZ1B CD22 CHAC2 CHAMP1 CNOT6L CYSLTR2 DCPS DOCK4 DPPA2 EMP1 FGF7 FKTN GEM GMEB2 HCFC2 HELZ2 HIGD1B IFRD2 IPO13 IRF7 KPNA2 LDLRAD4 MMS19 NDNF NEK10 OR8A1 PCBD1 PIK3R1 PIP4K2A PNOC PPM1B PRPF8 PSMA1 PTPRK RAP2B RSBN1 SLC39A10 SRSF1 SRSF2 ST8SIA1 TAF9B THBD TPTE TRIM9 TSPO VPS35L VPS37C ZNF10 ZNF157

Column: mmc3.pdf-57-FKRP
Genes (51): ABHD14B ATG4C BRD3OS CA1 CD300H CDK9 CDY2B CEP126 CHAT CHUK CROCC2 CTDP1 CXCL12 DACT1 DNAJC17 EML5 FEZ2 FOXB1 GAPVD1 GTF3C3 ILRUN KCNJ12 KCNJ16 LCE4A LRRC57 MDC1 MDK MEST MRPS5 MYH7B NAPEPLD NDST2 NECAB2 OR1L6 OR6B2 PACSIN2 PRSS8 RALA RGS12 ROCK2 RPL18A SEMA6C SLBP SMPDL3A TLE5 TOP2A TPGS2 XRCC1 YWHAH ZNF419 ZNF879

Column: mmc3.pdf-58-TBL3
Genes (50): AAAS ACOX2 ARRDC1 CCAR1 CD274 CD59 CES1 CNGA1 COX7A2 CSF2RA CYP3A5 EDA2R FAIM FBXL12 FBXO30 FUNDC2 GOLGA3 GOLGA8J GRAPL GSTK1 HDGFL1 HLA-DPB1 HMGB3 IL7 ISM1 KPNB1 KRTAP10-6 LMOD1 LYRM9 MARK4 NLRC5 NOL7 NUDT19 OR5M10 OR6Q1 PCSK9 PGBD5 PHYH RAD51AP2 RBMX TCEAL1 THRA TMEM50B TMEM87A TRPS1 UNC45A UNC50 USF2 ZNF143 ZNF213

Column: mmc3.pdf-59-MRPS9
Genes (51): ABITRAM AMIGO3 ANKHD1 ARHGEF3 ARMH3 AVPI1 B3GNT6 CAMK2G CBFB CENPK CERK CES4A CLRN3 CNDP2 COL27A1 DNAJC2 EMC10 FADD FERD3L GLRX2 GPR183 GSS H2AC16 HSD17B7 IGFBP4 LILRA4 MAP3K21 MFSD1 MUL1 OPALIN OR10J5 PCMTD1 PGS1 PLA2R1 POLD3 PREB RPL34 SH3BGRL2 SLC25A39 SLC35B2 SLC5A8 TGDS TMEM150A TMEM222 TRIM29 TRIM32 UCHL5 UQCRFS1 ZC3H13 ZNF761 ZNHIT2

Column: mmc3.pdf-60-SHOC1
Genes (51): AKAP13 AKIP1 AP1M1 BFAR C11orf71 CBLIF CEP68 CLCC1 CMTM8 CPLANE2 DDX56 DNPH1 DOHH DZIP1L ESPN FAHD2B FGF17 FMNL3 FYRD1 FZD5 HNRNPK KRT34 MEAF6 MMACHC OR8B4 PBDC1 PGLS PLXND1 PPP2R2D PRSS22 PSRC1 RASL10B RELT RNASE3 RNF121 SAMD1 SEC24B SIT1 SLC7A2 SRP14 SSH3 SYPL1 TAF5L TRIM67 TRMT6 UGP2 VAMP1 YARS1 ZBTB39 ZKSCAN3 ZNF141

Column: mmc3.pdf-61-MAFA
Genes (50): AFG2A AGPAT3 ANKFY1 ANPEP BICRA C19orf33 CCDC85A CCDC88C CD302 CLEC12B CRYGC CTPS2 CTRL CYP2U1 DDX27 DDX47 DNAJB11 DUSP18 EIF1AD EIF3M EIPR1 FCRLB GOLGA6L2 GPX1 IGF1R KLHL30 LRFN4 LYG1 MAF1 MED10 MLLT1 MOG NPIPB3 OR5D13 PER2 PHF6 PPP2R1B RANBP9 RNF181 ROMO1 SH3BGRL3 SLC25A16 SLFN13 STX19 TRIO VCPIP1 VPREB3 ZCCHC17 ZNF266 ZNF358

Column: mmc3.pdf-62-OR6K2
Genes (51): ACRV1 ADARB1 ANGPTL3 ANXA2R ATP6V1A CCDC27 CILP CLDN9 CNTF CXorf38 DNMT1 EMB FES FXR1 GAGE10 GALNT10 GGA3 GTF3C1 IQCF6 ITGAM KANSL2 KIAA1191 KLC1 MC1R MMS22L MND1 NDUFA11 NPFF OR10H4 OR8K3 PDCD5 PGAM5 PLEKHA1 POU2F1 PPM1G PRMT5 RAB29 RAD17 RASL11B RDH16 RGS14 SDC1 SIGLEC14 SLC22A14 SPTLC2 TAGLN3 TMEM97 UBE2D2 UPP1 VWA3A ZBTB7B

Column: mmc3.pdf-63-GALNT1
Genes (51): ABHD15 AMOTL1 APLP2 C22orf39 CENPA CENPF CHRFAM7A CHRNB1 CIPC CLDND2 CYP20A1 CYRIB DNAJC4 EMILIN1 EXTL3 EYA3 FRMD1 GAS2L2 HOXD3 IL1RAPL1 IVD LBH LMBRD1 LYRM1 NRDE2 PLEKHN1 PRIMA1 QTGAL RTBDN SAMD3 SCX SH3RF2 SLC12A7 SMARCC1 STAT5B STS SURF2 SV2B TEX22 TMEM141 TSNARE1 TSNAXIP1 TXNL4A VAMP2 VCAN WDR83OS ZDHHC8 ZNF225 ZNF234 ZNF655 ZSCAN23

Column: mmc3.pdf-64-DEFB106A
Genes (51): AOPEP ASCC2 ATP6V0B B3GALT4 C20orf96 CCM2 CLEC7A CSDC2 DDC ENAH EPS15 GJD3 GLP1R GMPS GOLGA4 GOT2 HORMAD2 HTR2A HTR6 INSIG2 MCM4 MPPED2 MRPL30 MTG1 NAGPA NDUFA12 NOTCH4 NUAK2 NXNL1 ONECUT1 OXGR1 PAPOLA POLN POT1 PPP1CC PRKCZ PRRT2 RNF213 RPL36AL SLC1A4 STOML1 SYNC TICRR TMED1 TMEM185B TRIML2 TSSK6 ZC3H7B ZNF483 ZNF516 ZNF771

Column: mmc3.pdf-65-TSTD2
Genes (51): ACOT12 ADPRS ANKRD36B ATF4 ATM BOC C1QTNF2 CCDC141 CD80 CDIPT CHI3L2 CIC CLIC1 COX5A CPVL CST2 CYP4X1 DDR2 DUSP2 DUSP8 ECEL1 ERV3-1 EVL FAM53B GCLM GIPC1 H2AZ1 H3C8 LRRC53 LSMEM1 MBTPS1 MEAK7 MGST2 MME NHERF2 NISCH NRTN PLEKHA2 PPP2R1A PRKAA1 PROX2 RFC5 RND3 SAP130 SERTAD3 SF3A3 SLC67A1 SNX27 TMEM45A UBAP1 VPS26B

Column: mmc3.pdf-66-BCL2L11
Genes (51): AHSP ANKS6 B9D1 BOLL CAMK4 CAPN6 CD37 CDK5RAP3 CFAP65 CHD1L CLPX CRTAC1 DNTTIP2 EFHC1 FOXRED2 FSBP FUBP3 GALNT3 GUCD1 IER5 INPP5B JAML KIAA1143 KIFC3 LPIN2 LRMDA LRRC34 MEF2A MEGF8 METAP2 PDGFB PHRF1 PLK1 POC5 PPP2R2C RASIP1 RBM19 SLC38A1 SLC38A10 SLC9A1 SPIRE2 SPTBN2 SYT9 TAPT1 TBX19 TMOD2 UBE2L6 UQCRHL YIF1A ZNF367 ZNF639

Column: mmc3.pdf-67-SLC22A1
Genes (51): ADAM12 ARFRP1 C11orf87 CHKA COMMD5 CREBRF CTTNBP2NL DERL3 DIO1 DTWD1 DUOXA1 DUS1L DYRK4 EDDM3A EPHB3 FOXO1 FSHR GET3 GOLGA6L7 GPR18 GTF2F2 HBG2 IER2 IFT38 JAG1 KANK2 KAT6B L3MBTL3 LLGL1 LRRC47 LTBR NAPA NHSL1 OR4A47 OR4F21 OR6M1 OTUD6B PLEKHA7 POLR2M PRKAG2 PTX4 RFC4 RHOC RRP15 SH3D19 SLC39A1 SPATA46 SUSD1 SUSD3 TCEANC TUBB

Column: mmc3.pdf-68-RAP1GDS1
Genes (51): ACADSB AKIRIN1 BBS9 CACNA2D1 CCNF CD276 CHML COL4A4 CTNND2 DNAJC3 DRGX DYNLT4 FABP5 GTPBP6 HNRNPH3 HYAL4 KCTD11 LCK MAPK8IP2 MARK3 METTL16 MGP MPP3 NCBP2AS2 NLGN1 OR5A1 OR8J3 PCBP3 PDXK PGLYRP4 PMM1 POLR2J3 POU2AF1 PRIM2 PRSS12 PUDP RGS5 RRBP1 SH2D1A SLC18A3 SLC6A19 SPRING1 ST8SIA4 TERF2 TNRC18 WDR46 WWC3 ZNF432 ZNF507 ZNF596 ZNF669

Column: mmc3.pdf-69-KRT36
Genes (51): BLM BPIFA1 CCL13 CD28 CNGA3 COX7A2L DIXDC1 DNAJB4 DORIP1 EPB41L4B FAM151A FAM241A FOXL2NB GFM2 GOT1 GSAP H3C3 ING5 ISG20 KCNG1 KDR LETM1 LHFPL7 MDH1 MRRF MTERF1 NDUFAF6 NR1D1 OSCAR PLA2G4E PROCR RAB31 RBPJ RCC1L RGP1 RPL10L S100A10 SAMSN1 SCNN1A SEMA4F SFXN5 SLC30A3 SLC35E1 SNTA1 SOS2 STC2 UPB1 WIPF1 XRN2 ZDHHC21 ZNF831

Column: mmc3.pdf-70-GIMAP2
Genes (51): ADCK5 ADCY1 ARHGAP35 ARPC4 ASL ATF2 ATN1 BMPR2 C2CD2L CALHM6 CCL15 CD33 CFD DCLK2 DTWD2 ERBB3 EXOSC2 FAHD1 FAM24B FCRL5 FYN GARS1 GLIPR1 GNAS GRPEL2 IL37 KDM4A KICS2 MAGEB2 MAOB MRS2 NAP1L3 NEK1 OR5M11 PCK1 PDF PEX39 POLRMT RTKN2 SPAG7 SRRM1 SSR2 STATH TAC1 TDO2 THAP11 TMEM165 TOX UQCC1 ZNF530 ZNF626
